Paper: PMC11949803
Gene lists read by software from the paper's tables and supplementary files (Rummagene). Names were converted to human gene symbols, whatever the organism studied; row order is not kept.

Column: DataSheet1.docx-1-Lactylation-related_genes
Genes (66): ACAT2 ACIN1 ADAR ADNP AHNAK ALB ALDH1A1 ALDOA ALDOB ALYREF ARGLU1 ARID1A ARID3A ARID3B ARPP19 BCLAF1 BOLA2 BRD4 BTF3 BZW1 BZW2 C19orf53 CACYBP CALD1 CALM1 CALML5 CALR CBR1 CBX3 CBX5 CCNA2 CCT5 CD2BP2 CDC5L CDV3 CDYL CEBPZ CFDP1 CHD4 CHERP CNN2 CNN3 COPS4 CRABP2 CSRP1 CSRP2 CWC15 DDX17 DDX18 DDX21 DDX39A DDX39B DDX3X DDX41 DDX42 DDX46 DDX5 DECR1 DFFA DHRS7 DHX16 DHX9 EAF1 ECHDC1 EDF1 EEF1A1

Column: DataSheet1.docx-1-Lactylation-related_genes_1
Genes (58): EEF1G EEF2 EHMT2 EIF3D EIF3J EIF4G1 EIF4G2 EIF4H EMG1 ENO1 ENSA EP300 FABP5 FAM50A FKBP3 FLYWCH2 FUBP1 G6PD GAPDH GATAD2A GATAD2B GFAP GIGYF2 GTF2F1 GTF2I H1-2 H1-3 H1-5 H2AJ H2AX H2AZ1 H2AZ2 H2BC12 H2BC13 H2BC14 H2BC15 H2BC17 H2BC18 H2BC21 H2BC26 H2BC3 H2BC5 H2BC9 H3-3A H3C1 H3C15 H4C1 HCFC1 HDAC1 HDAC2 HDAC3 HDGF HDGFL2 HEXIM1 HLTF HMGA1 HMGB1 HMGN1

Column: DataSheet1.docx-1-Lactylation-related_genes_2
Genes (66): HMGN2 HMGN3 HMGN4 HNRNPA1 HNRNPC HNRNPD HNRNPF HNRNPH1 HNRNPK HNRNPL HNRNPM HNRNPU HSDL2 HSPE1 IARS2 IFI16 IK IKZF1 ILF2 ILF3 IRF2BP2 JMJD1C JPT1 JPT2 KHDRBS1 KHSRP KIF2C KRT1 KRT10 LAP3 LCP1 LDHB LEMD3 LGALS1 LRPPRC LSP1 MAGOH MAGOHB MAP2K4 MAPRE1 MBD2 MBP MDC1 MKI67 MNDA MPHOSPH6 MSN MTA1 MTA2 MYH13 NCDN NEFL NHLRC2 NOC3L NOLC1 NONO NOP2 NPM1 NSUN2 NUCKS1 NUCLEOLIN NUDT21 NUDT5 NUP133 NUP50 PABPC1

Column: DataSheet1.docx-1-Lactylation-related_genes_3
Genes (66): PAK2 PARP1 PCBP1 PCBP2 PCMT1 PCNP PDAP1 PDLIM1 PES1 PFKM PFKP PFN1 PGK1 PHC3 PHF6 PKM POLDIP3 PPIA PPIL4 PPM1G PPP1CB PPP1CC PPP1R2B PRAM1 PRCC PRDX1 PRKDC PRPF6 PSMA7 PSMC1 PSME3IP1 PTBP1 PTMA RACGAP1 RALYL RAN RANBP2 RB1 RBM10 RBM14 RBM17 RBM25 RBM39 RBMX RCC2 RECQL RFC1 RFC4 RIMS1 RPA1 RPL13 RPL14 RPL22 RPL24 RPL29 RPL5 RPS11 RPS23 RPS27A RRP1B RSL1D1 S100A11 S100A4 S100A6 SAFB SARNP

Column: DataSheet1.docx-1-Lactylation-related_genes_4
Genes (63): PABPN1 SATB1 SET SF3A1 SF3B1 SFPQ SH3GL1 SIRT1 SIRT2 SIRT3 SMARCA5 SMARCC1 SMARCC2 SMC3 SNRPA1 SOD1 SPR SRP14 SRRM1 SRRM2 SSB STMN1 SUB1 SUMO2 TCOF1 TERF2 THOC2 THRAP3 THUMPD1 TKT TMA7 TMPO TMSB4X TOP2B TP53 TPM4 TPR TRIM28 TRIR TSSC4 U2AF2 U2SURP UBE2E1 UBE2M UPF1 VARS1 VIM WAS WBP11 WDR33 WIZ XPO5 XRCC4 YLPM1 ZC3H18 ZC3H4 ZMYM3 ZNF207 ZNF280C ZNF706 ZNFX1 ZRANB2 ZYX
